Paper: PMC3086450
Source: Rummagene, which extracts columns of genes from supplementary tables. Genes are given as human symbols even where the study used another organism, and not in the table's order.

Column: v1.xml-Table_1-Gene_Symbol
Genes (52): ACTC1, AKAP12, ANXA1, BASP1, BGN, CALD1, CALM1, CASP3, CBR1, CELSR3, CNPY2, COPA, DDX1, DNMT3B, EEF2, ETV1, EZR, FABP5, FERMT2, FLNB, GJA1, HMGA1, HMGB1, JPT1, KPNA2, L1TD1, LAMA1, LGALS1, MAGEA4, MTHFD1L, NES, NQO1, PSIP1, PSMD3, RUVBL1, SERBP1, SERPINB9, SPART, SRP72, TAGLN, TJP1, TOP2B, TRIM28, TXN, TXNL1, U2SURP, UGP2, UTF1, VCL, WDR3, YBX1, YWHAQ

Column: v1.xml-Table_2-Gene_Symbol
Genes (54): AFDN, AHCY, AHNAK, CALU, CD99, CLTC, CSNK2A1, CSTB, CTNNBL1, DDB1, DDOST, DEK, DHX9, FKBP4, FLNC, FSCN1, GANAB, GDF3, HNRNPH1, HSPB1, KHSRP, KRT18, LRPPRC, MAGOHB, MAPK1, MFGE8, MIF, PA2G4, PARP1, PCMT1, PCNA, PEBP1, PHGDH, PODXL, PRDX2, PRDX4, PRKDC, PSMB2, PSMC1, PTPN9, RAN, RPL7A, SART1, SCGB2A1, SLC25A5, SNRNP200, SNU13, SPARC, SRSF4, STRAP, TCP1, TEX264, THY1, TPI1
